Paper: PMC5393934
Source: Rummagene, which extracts columns of genes from supplementary tables. Genes are given as human symbols even where the study used another organism, and not in the table's order.

Column: v1.xml-Table_I-Unnamed_0
Genes (13): EGFR, TERT, NOTCH1, PIK3CA, TRAF3, TP53, HRAS, E2F1, CDKN2A, FAT1, FGFR1, PTEN, FGFR3
